Paper: PMC5312448
Source: Rummagene, which extracts columns of genes from supplementary tables. Genes are given as human symbols even where the study used another organism, and not in the table's order.

Column: 13287_2017_Article_491.nxml--Gene
Caption: FTM and term HUCPVCs expressed similar levels (Ct values between 2**1**)  FTM HUCPVCs and term HUCPVCs express testis niche-associated growth factorsTerm HUCPVCGDNFFGF2FGF1LIFBMP6BMP4TGFB1VEGFA
Genes (8): TGFB1, BMP4, LIF, VEGFA, GDNF, BMP6, FGF2, FGF1
